Gene lists read by software from the paper's tables and supplementary files (Rummagene). Names were converted to human gene symbols, whatever the organism studied; row order is not kept.

Genes (1346): AAK1 AARS1 ABCA9 ABCC5 ABHD8 ACAT1 ACBD5 ACSBG1 ACSS2 ACTG1 ACTMAP ACTN1 ACTN4 ACVRL1 ADAM23 ADAMTS9 ADAP1 ADAR ADCY1 ADD1 ADD3 ADPRM AEBP1 AFAP1L1 AFDN AFTPH AGMAT AHI1 AHNAK2 AIMP2 AKAP10 AKAP12 AKAP13 AKAP9 ALKBH3 ALPK2 ALPK3 AMBRA1 AMOTL2 ANAPC1 ANAPC7 ANGEL2 ANKHD1 ANKRD11 ANKRD12 ANKRD13B ANKRD13D ANKRD26 ANKRD28 ANKRD36 ANKRD36B ANKRD65 ANO10 ANP32E ANTXR1 ANXA6 ANXA7 AP1S1 AP3D1 AP4M1 APC APOE APPL1 ARCN1 ARF3 ARF5 ARF6 ARHGAP26 ARHGAP5 ARID1A ARID4B ARIH1 ARIH2 ARL17A ARL3 ARL6IP4 ARMH4 ARPC3 ASAH1 ASB3 ASB8 ASH1L ASPNAT ATAD2B ATAD3A ATCAY ATE1 ATG13 ATP13A2 ATP2A2 ATP2B2 ATP5F1A ATPAF1 ATRIP AUTS2 AXIN1 B4GALNT1 BAIAP2 BAP1 BAZ1A BAZ2A BAZ2B BBOF1 BCAR1 BCR BDH1 BECN1 BLOC1S3 BMERB1 BPGM BRD3 BRD8 BRD9 BSDC1 BST2 BUD31 C12orf43 C19orf53 C1S C1orf21 C1orf52 C2CD2L C4orf36 C9orf78 CACNB1 CACTIN CACYBP CADM3 CALM3 CALR CAMK2G CAMTA1 CAMTA2 CAPRIN1 CARNS1 CARS1 CASKIN1 CASP8AP2 CASZ1 CAVIN1 CBR1 CCAR1 CCDC124 CCDC127 CCDC136 CCDC137 CCDC174 CCDC18 CCDC200 CCDC32 CCDC47 CCDC51 CCDC6 CCDC63 CCDC69 CCDC71 CCDC85B CCDC88A CCDC90B CCDC92 CCM2 CCNDBP1 CCNY CCPG1 CCR10 CCT2 CCT7 CCZ1B CD248 CDC16 CDC42BPB CDC42EP3 CDK11B CDK12 CDK18 CDR2 CDR2L CDV3 CDYL CECR2 CELSR3 CENATAC CENPS CEP164 CEP170 CEP19 CEP250 CEP350 CEP95 CFAP44 CFH CFL1 CFLAR CHAF1B CHD3 CHERP CHLSN CHMP1A CHMP2A CHMP3 CHMP7 CHST12 CHURC1 CIB2 CISD1 CISD2 CISH CIZ1 CKAP5 CLASP2 CLEC3B CLINT1 CLIP1 CLIP3 CLK1 CLPTM1L CLPX CLSTN1 CMSS1 CMYA5 CNNM2 CNOT4 CNOT8 CNP COA8 COASY COG4 COIL COL6A1 COL6A3 COMMD1 COMMD5 COMT COPS4 COPS6 CORO1A CORO1C COX6A1 CPM CPSF2 CPXM2 CRCP CREB3L1 CRKL CROCC CSDC2 CSDE1 CSGALNACT2 CSRNP2 CSTPP1 CTBP2 CTDSP2 CTDSPL2 CTNNA1 CTNNBIP1 CTSB CTSF CTTN CUEDC2 CUL1 CUL2 CUL4A CUL5 CUX1 CXXC5 CYB5B CYB5R3 CYBRD1 CYP51A1 CYRIB CYTH1 DAAM1 DAG1 DAPK2 DAPK3 DBF4 DBN1 DCAF1 DCAF7 DCBLD2 DCTN1 DCTN2 DCXR DDX21 DDX23 DDX27 DDX42 DDX5 DDX52 DDX56 DDX6 DEMA1 DENND4A DFFA DGCR8 DGKZ DHRS3 DHX29 DHX30 DIABLO DIP2C DLD DLL4 DMAP1 DMWD DNAJB5 DNAJC11 DNAJC2 DNAJC8 DNAJC9 DNAL4 DNM2 DNMT1 DNMT3A DNTTIP2 DOCK3 DPF3 DPP8 DRAP1 DRC4 DSN1 DST DTNA DYNC1H1 DYNC2I1 DYNC2LI1 DYNLL1 DYNLRB1 DYNLT2B DZIP1 E4F1 EAPP EBNA1BP2 ECD ECI1 EDEM3 EEF2 EEIG1 EFCAB13 EFHD2 EFR3B EGLN2 EHBP1L1 EIF2AK1 EIF3B EIF3C EIF3CL EIF3E EIF4B EIF4EBP2 EIF4G3 EIF5 EIF5B ELF2 ELMO2 ELOA ELOF1 ELP6 EMC10 EMILIN1 ENDOV ENO3 ENSA ENTR1 EPB41L1 EPRS1 EPS15L1 ERLEC1 ERVK3-1 ESF1 ETF1 EVI5L EVL EWSR1 EXOC3 EYA3 FAF2 FAHD2A FAIM2 FAM133B FAM161B FAM177A1 FAM184A FAM193A FAM20C FAM219A FAM222B FAM228B FAM241B FAM76A FASN FBF1 FBRS FBXL15 FBXO44 FBXW8 FCF1 FDFT1 FGF1 FGFRL1 FHIP1A FILIP1 FILIP1L FKBP1B FKBP2 FKBP5 FKBP7 FLII FMNL1 FNBP4 FOXJ3 FTSJ3 FYCO1 FYTTD1 GABPB2 GAPVD1 GAS7 GATAD2A GBX1 GCC1 GCC2 GDF9 GFM1 GFPT1 GGA2 GGA3 GIGYF2 GIT2 GLT8D1 GMEB1 GNA11 GNAI2 GNAO1 GNB1 GOLGA1 GOLGA2 GOLGA4 GOLGA8A GOLGA8B GOLM2 GOLPH3L GON4L GORASP2 GOSR1 GOSR2 GPATCH1 GPATCH11 GPBP1L1 GPC1 GPN3 GPRC5B GRB2 GRK2 GTF2IRD2 GXYLT1 H2AC18 H2AZ2 HACD3 HADHA HARS2 HAT1 HCFC1R1 HDLBP HERC1 HIBCH HLA-B HLA-C HLTF HLX HMG20A HMGCS1 HMGN3 HNRNPAB HNRNPD HNRNPDL HNRNPH1 HNRNPH3 HOXA4 HOXC6 HP1BP3 HPCAL4 HS6ST1 HSD11B1L HSPA12A HSPA4 HSPA5 HSPA8 HSPB6 HTRA3 HYPK ICOSLG IDI1 IER2 IER5L IFI44L IFIT1 IFT54 IGF1 IK IL32 IL6R ILF3 IMPDH1 IMPDH2 INHBB INPP5J INSR INSYN1 IP6K2 IPO5 IPO7 IQCE ISYNA1 ITGA11 ITPKA ITPKB ITSN2 IWS1 JDP2 JMJD1C JOSD1 JSRP1 KANSL1 KANSL2 KAT6A KAT6B KAT8 KATNAL1 KATNAL2 KBTBD2 KCNIP2 KCNN3 KCTD2 KDM2A KDM2B KIAA0232 KIAA1191 KIAA1614 KIDINS220 KIF1B KIF1C KIF3B KIF3C KLHL2 KLHL22 KLHL40 KMT2A KMT2B KMT2E KMT5A KMT5B KNOP1 KPNB1 KRI1 KRT17 KRT8 KTN1 L3MBTL3 LAMB2 LAMC1 LAMP1 LARP1 LARP1B LATS2 LDB1 LIG3 LIMCH1 LIPT1 LMAN2 LMO7 LRCH3 LRP4 LRPAP1 LRRC4B LRRFIP2 LRSAM1 LRTOMT LUZP1 LZIC MACF1 MAD1L1 MADD MAFA MAFK MAGI1 MAGOH MAML3 MAN1A1 MAN2A2 MAN2C1 MANF MAP1A MAP3K10 MAP3K14 MAP3K2 MAP3K20 MAP3K3 MAP4 MAPK6 MAPK9 MAPKAP1 MAPRE3 MARK1 MARK3 MAST2 MATR3 MAX MCL1 MCM3AP MCM7 MCUR1 MDM2 MDN1 MED26 MED27 MEF2C MEF2D MEN1 MEOX1 METAP2 MFN2 MFSD12 MGA MICAL1 MICU1 MIOS MKKS MKNK2 MLEC MLF1 MLH3 MLST8 MLXIP MMP24OS MON1A MORC2 MPRIP MRPL21 MRPL32 MRPL58 MRPS23 MRPS34 MRTFA MSANTD3 MTF2 MTHFR MTIF2 MTRFR MTSS2 MUC1 MXI1 MYBBP1A MYH1 MYH10 MYH14 MYH2 MYH3 MYH7B MYH9 MYL2 MYL5 MYL9 MYLK MYO10 MYO18A MYO18B MYO1B MYO9A MYOM3 MYORG MYPN MYZAP N4BP2L2 NACA2 NACC1 NAP1L5 NAPB NARF NASP NBPF12 NCBP2AS2 NCBP3 NCK1 NCKAP5L NCKIPSD NCOA1 NCOA6 NCOR1 NCR3LG1 NDRG3 NDUFB10 NDUFS5 NDUFV2 NDUFV3 NEK1 NEMF NES NFASC NFAT5 NFE2L2 NFIC NFIL3 NFKB2 NFKBIA NGRN NHERF2 NHP2 NIP7 NIPSNAP1 NMT1 NOB1 NOL8 NOLC1 NOMO1 NOP14 NOS1 NOVA2 NPIPB3 NPIPB7 NPIPB8 NPTN NR1D2 NR1H3 NR2F6 NR4A3 NRBP1 NRXN2 NSMCE2 NSRP1 NT5DC2 NUAK1 NUBP2 NUCB2 NUDCD3 NUFIP1 NUMA1 NUP160 NUP88 NUPR1 OAZ2 OBSCN OBSL1 OCIAD2 OGA OLA1 OLFM1 OPTN OS9 OSBP2 OSBPL2 OTUB1 OTUD7B OXLD1 P3H3 P4HA3 P4HTM PABPC4 PACSIN2 PACSIN3 PAIP2 PAK1 PALLD PALMD PAM PARD3 PARG PARP1 PBRM1 PBXIP1 PCBP2 PCBP4 PCDHB16 PCDHGA1 PCF11 PCGF3 PCNT PCTP PCYT1A PDCD11 PDE4A PDE4C PDE4DIP PDE8A PDGFRA PDIA3 PDIA6 PDS5B PDXDC1 PDZD2 PEAK1 PECAM1 PER2 PERM1 PES1 PEX10 PFKM PFKP PFN2 PGD PGPEP1 PHACTR4 PHF12 PHF20 PHF21A PHIP PHRF1 PI4KA PIGBOS1 PIK3CB PIK3R3 PILRB PITRM1 PKM PLCD3 PLCL1 PLEKHA5 PLEKHB1 PLEKHG3 PLEKHH3 PLEKHM2 PLPPR2 PLXNA1 PLXNA4 PMM1 PMPCA PMS1 PNMA8A PNMA8B POGZ POLE3 POLR1D POMGNT1 POPDC3 POU2F1 PPID PPIG PPIP5K1 PPL PPM1B PPP1R14B PPP1R2 PPP1R26 PPP1R7 PPP1R9B PPP2R2B PPP2R3A PPP2R3C PPP2R5C PPP3CB PPP4R3B PPP5C PPP6R1 PRG4 PRKAG1 PRKAR1B PRKAR2A PRKDC PRMT2 PRPF18 PRPF3 PRPF40A PRPF40B PRPF6 PRRC2C PRUNE1 PSAP PSD PSD3 PSMD12 PSMD4 PTK2 PTN PTOV1 PTPMT1 PTPN12 PTPN23 PTPN4 PUF60 PUM1 PUS7 PXDC1 QRICH1 R3HDM1 RAB11B RAB11FIP2 RAB13 RAB1B RAB3A RAB3GAP1 RAB40B RAB5C RAB6A RAB6B RAB8B RABEP1 RABGAP1L RAD50 RAI1 RALA RALB RALBP1 RALY RANBP2 RANGAP1 RAPSN RASA3 RASAL2 RASSF1 RASSF4 RBBP6 RBFOX3 RBM12 RBM25 RBM26 RBM27 RBM28 RBM39 RBM48 RBM4B RBM5 RBM6 RCC2 RCN1 REEP2 REEP5 REXO1 RGS12 RGS3 RGS9BP RHOBTB2 RHOU RHPN1 RILPL2 RLF RMDN3 RNF103 RNF123 RNF157 RNF168 RNF181 RNF187 RNF213 RNF214 RNF216 RNF220 RNF24 RNF40 RNF41 RNPS1 ROCK1 ROGDI RPL14 RPL27 RPL3L RPLP2 RPRD2 RPS2 RPS28 RPTOR RRAGC RRP36 RRP8 RSBN1 RSF1 RSL1D1 RSRC2 RTN4 RUFY1 RUFY2 RUNDC1 RUNX1 RWDD2B RWDD4 SAFB SAMD1 SART1 SAT2 SBDS SBNO1 SCAPER SCD SCHIP1 SCNM1 SDF4 SELENOK SENP1 SENP5 SENP6 SERF2 SERTAD2 SETD1B SETD2 SETD7 SEZ6L2 SF1 SF3B1 SF3B2 SF3B4 SF3B6 SFMBT1 SFSWAP SFXN5 SGSM1 SGTA SH3BP5 SH3D19 SH3PXD2A SHE SIGMAR1 SIL1 SIN3A SIPA1L3 SIRAL2 SIRT2 SKA2 SKI SLAIN2 SLBP SLC1A3 SLC25A11 SLC25A12 SLC25A44 SLC25A51 SLC2A1 SLC30A5 SLC35C1 SLC38A10 SLC39A10 SLC39A3 SLC41A1 SLC49A4 SLC4A1AP SLC4A3 SLC6A6 SLC9B2 SLF2 SLMAP SLTM SMARCA4 SMARCA5 SMARCC1 SMC3 SMCO1 SMG5 SMIM10L1 SMIM26 SMU1 SMYD4 SNAP23 SNAP29 SNAP47 SNAPC5 SNCA SNED1 SNRNP200 SNRNP70 SNUPN SNX18 SOD1 SPAG7 SPATA33 SPATS2 SPECC1 SPEN SPG7 SPINT2 SPIRE1 SPOP SPOUT1 SPRYD3 SPTB SPTBN1 SPTBN2 SRCAP SRF SRL SRP14 SRP19 SRP54 SRP68 SRPK1 SRPK2 SRRM1 SRRT SRSF7 SSB SSH2 SSR1 SSRP1 SSU72 SSX2IP ST13 ST3GAL1 STAC3 STAG1 STARD7 STAT1 STAT3 STAT6 STK24 STRADA STRBP STX1B STX4 SUFU SUGP1 SUGP2 SUPT5H SUPT6H SUPV3L1 SURF2 SVIL SWAP70 SYNJ1 SYNPO2L SYT11 TAFA5 TANC2 TAOK1 TAOK2 TARDBP TARS2 TAX1BP1 TBC1D16 TBC1D24 TBC1D4 TBL3 TCAF1 TCERG1 TCHP TCOF1 TECPR2 TENM4 TERF2 TEX2 TF TFCP2 THAP4 THAP6 THAP8 THAP9 THEMIS2 THRA TIGD1 TKT TLN1 TM9SF4 TMBIM6 TMCC2 TMED2 TMEM131L TMEM178B TMEM184B TMEM248 TMEM65 TMEM79 TMEM87A TMEM9 TMEM94 TMOD4 TMPO TMTC1 TNIP2 TNNC1 TNNT1 TNNT3 TNRC6A TNRC6B TOB2 TOMM22 TOMM70 TOR1AIP2 TOR3A TP53BP1 TP53INP2 TPI1 TPM1 TPM2 TPM3 TPM4 TPR TRIM23 TRIM37 TRIM56 TRIM8 TRIOBP TSC22D1 TSLIG3C TSPOAP1 TSPYL1 TSPYL4 TSR3 TTBK2 TTC17 TTC3 TTC9 TTF1 TTL TTN TTYH3 TUBB2A TUBB2B TUBG1 TUBG2 TULP4 TUSC2 TXNL4A TYMP TYRO3 TYW1 UACA UBA52 UBAC2 UBALD2 UBAP2 UBAP2L UBB UBE2D1 UBE2D4 UBE2G2 UBE2L6 UBE2O UBE2Q2 UBE2V1 UBE3B UBN1 UBR1 UBTF UBXN2B UBXN4 UBXN6 UCP3 UGGT1 UGP2 UIMC1 UQCC1 UQCRB UQCRC1 UQCRH URGCP UROD USP10 USP16 USP33 USP4 USP42 USP45 USP47 USP48 UTP14C UTP20 VAPB VCL VKORC1L1 VPS18 VPS36 VPS4A VPS51 VPS53 VPS72 VPS9D1 VWA1 WASHC2A WASHC3 WDR3 WDR37 WDR48 WDR53 WDR82 WHAMM WIPI1 WNK2 WSB1 WWP2 XIRP2 XRCC1 XYLT2 YARS1 YEATS2 YLPM1 YPEL2 YPEL3 YTHDF2 YWHAH YY1AP1 ZBTB18 ZBTB35 ZBTB47 ZBTB7A ZBTB7B ZC3H13 ZC3H18 ZC3H4 ZC3H6 ZC3H7A ZC3H7B ZCRB1 ZCWPW1 ZDBF2 ZFAND3 ZFHX3 ZFP36 ZFP90 ZFP91 ZFPM2 ZFTRAF1 ZHX1 ZMAT2 ZMIZ2 ZMPSTE24 ZMYND11 ZMYND8 ZNF106 ZNF136 ZNF143 ZNF154 ZNF174 ZNF184 ZNF329 ZNF331 ZNF394 ZNF417 ZNF420 ZNF445 ZNF493 ZNF555 ZNF564 ZNF567 ZNF580 ZNF592 ZNF598 ZNF605 ZNF653 ZNF654 ZNF655 ZNF664 ZNF704 ZNF721 ZNF747 ZNF839 ZNF841 ZNF883 ZNFX1 ZSCAN26 ZSCAN29 ZZEF1
Column: mmc5.xlsx-TableS4-Unnamed_17

Genes (97): AGAP2 ANKRD11 ANKRD36B AP1S1 ARID4B ARPC5 ASXL2 ATPAF1 BMPR2 C1S CARS1 CASZ1 CCNL2 CDK11A CREB1 CRKL CUL4A DDRGK1 DIRAS1 DPH3 EFCAB13 ERC1 FAM107A FANCI FYCO1 FZR1 GMEB1 GNB1 GOLGA8B GSS GTF2H2C HARS2 HERC2 HIP1 HLA-DQB1 HLA-DRB1 HLX HPS4 HSPA5 IL32 INCENP KAZN KIF1C LDHA LINGO1 MAFA MDGA2 MMAB MSH6 MYH9 NCBP3 NCOA1 NHLRC3 NMT1 NPIPB5 NPTX1 OLR1 PADI2 PCBP1 PCNX4 PNMA8B PRKCZ PROCA1 PSME3 R3HDM2 RAB11B RAB11FIP2 RABGAP1 RABGEF1 RANGAP1 RSF1 SCN2A SCN3A SENP5 SGIP1 SLC12A6 SMARCC1 SMIM10L1 SPECC1 SSU72 STXBP1 TAFA5 THAP4 THUMPD1 TKT TM2D1 TMEM131 TMEM248 TNRC18 UBE2R2 UBXN6 USP47 VCL ZC3H13 ZEB1 ZKSCAN1 ZMIZ2
Column: mmc6.xlsx-TableS5-Unnamed_17

Genes (529): AARS1 AATF ABCF1 AFF1 AGGF1 AGO1 AGO2 AKAP1 AKAP8L ALKBH1 ALKBH5 ALYREF APOBEC3C AQR ARHGAP35 ARID1B ARID2 ARID3A ARNT ASH1L ASH2L ATF2 ATF3 ATF4 ATF7 ATM ATXN2 BACH1 BATF BCCIP BCL11A BCL3 BCLAF1 BCOR BHLHE40 BMI1 BRCA1 BRD4 BRD9 BUD13 CAPRIN1 CBFA2T2 CBFA2T3 CBFB CBX1 CBX2 CBX3 CBX5 CBX8 CC2D1A CCAR2 CDC40 CDC5L CEBPB CELF2 CHAMP1 CHD1 CHD4 CHD7 CHTOP CLOCK CNBP COPS2 CPEB4 CPSF1 CPSF2 CPSF3 CPSF4 CPSF6 CPSF7 CREB1 CREB3L1 CREBBP CREM CSTF2 CSTF2T CTBP1 CTCF CUX1 DACH1 DDX21 DDX24 DDX3X DDX42 DDX51 DDX52 DDX55 DDX59 DDX6 DEAF1 DGCR8 DHX30 DICER1 DIS3L2 DKC1 DNMT1 DPF2 DROSHA E2F1 E2F4 E2F6 E2F7 E2F8 E4F1 EBF1 EED EFTUD2 EGR1 EHMT2 EIF3A EIF3B EIF3D EIF3G EIF3H EIF4A3 EIF4G2 ELAVL1 ELF1 ELF4 ELK1 EMSY EP300 EP400 ESR1 ESRRA ETS1 ETV4 ETV6 EWSR1 EXOSC5 EZH2 FAM120A FASTKD2 FASTKD4 FBL FIP1L1 FKBP4 FMR1 FOS FOSL1 FOSL2 FOXA1 FOXA2 FOXK2 FOXM1 FOXP1 FTO FUBP3 FUS FXR1 FXR2 G3BP1 GABPA GABPB1 GATA1 GATA2 GATA3 GATA4 GATAD2A GATAD2B GEMIN5 GMEB1 GNL3 GPKOW GRSF1 GRWD1 GTF2F1 HCFC1 HDAC1 HDAC2 HDAC3 HDAC6 HES1 HLTF HMBOX1 HNF1A HNF4A HNF4G HNRNPA1 HNRNPA2B1 HNRNPC HNRNPD HNRNPF HNRNPH1 HNRNPK HNRNPL HNRNPLL HNRNPM HNRNPU HNRNPUL1 HSF1 IGF2BP1 IGF2BP2 IGF2BP3 IKZF1 IKZF2 ILF3 IMP3 IRF1 IRF2 IRF3 IRF4 IRF5 JUN JUNB JUND KAT2A KAT2B KAT8 KDM1A KDM4A KDM4B KDM5A KDM5B KHDRBS1 KHSRP KLF16 KLF5 L3MBTL2 LARP4 LARP7 LCORL LEF1 LIN28A LIN28B LSM11 MAFF MAFK MATR3 MAX MBD2 MBNL2 MCM2 MCM3 MCM5 MCM7 MEF2A MEF2B MEF2C MEIS2 METAP2 METTL14 METTL3 MGA MIER1 MITF MKRN1 MLLT1 MNT MOV10 MTA1 MTA2 MTA3 MTPAP MXI1 MYB MYBL2 MYC MYNN NANOG NBN NCBP2 NCBP3 NCOA1 NCOA2 NCOA3 NCOA4 NCOA6 NCOR1 NEUROD1 NFATC1 NFATC3 NFE2 NFE2L2 NFIB NFIC NFRKB NFXL1 NFYA NFYB NIP7 NIPBL NKRF NOL12 NOLC1 NONO NOP56 NOP58 NPM1 NR0B1 NR2C1 NR2C2 NR2F1 NR2F2 NR2F6 NR3C1 NRF1 NSD2 NSUN2 NUDT16L1 NUDT21 NUFIP1 NXF1 PABPC4 PABPN1 PAX5 PAX8 PBX3 PCBP1 PCBP2 PHB2 PHF20 PHF21A PHF6 PHF8 PKNOX1 PLRG1 PML POLR2A POLR2G POU2F2 PPIG PPIL4 PRDM10 PRKRA PRPF4 PRPF8 PTBP1 PUM1 PUM2 PUS1 PYGO2 QKI RAD21 RAD51 RB1 RBBP5 RBFOX1 RBFOX2 RBM10 RBM14 RBM15 RBM15B RBM17 RBM22 RBM25 RBM34 RBM39 RBM47 RBM5 RBPMS RCOR1 RELB REST RFX1 RFX5 RLF RNF2 RO60 RPS11 RPS3 RTCB RUNX1 RUNX3 RXRA SAFB SAFB2 SAP30 SBDS SDAD1 SERBP1 SETDB1 SF3A3 SF3B1 SF3B4 SFPQ SIN3A SIN3B SIRT6 SIX4 SIX5 SKI SKIL SLBP SLTM SMAD1 SMAD2 SMAD5 SMARCA4 SMARCA5 SMARCB1 SMARCC2 SMARCE1 SMC3 SMNDC1 SND1 SNRNP70 SOX13 SOX6 SP1 SPI1 SREBF1 SREBF2 SRF SRRM4 SRSF1 SRSF10 SRSF3 SRSF4 SRSF7 SRSF9 SSB STAT1 STAT2 STAT3 STAT5A STAU1 STAU2 SUB1 SUGP2 SUPT20H SUPV3L1 SUZ12 TAF1 TAF15 TAF7 TAF9B TAL1 TARBP2 TARDBP TBL1XR1 TBP TBX21 TBX3 TCF12 TCF7 TCF7L2 TEAD4 TFAP4 THAP1 THRA TIA1 TIAL1 TNRC6A TNRC6B TNRC6C TRA2A TRIM22 TRIM24 TRIM28 TRIP13 U2AF1 U2AF2 UBTF UCHL5 UPF1 USF1 USF2 UTP18 UTP3 WDR3 WDR33 WDR43 WRN WRNIP1 WTAP XPO5 XRCC3 XRCC5 XRCC6 XRN2 YBX3 YTHDC1 YTHDC2 YTHDF1 YTHDF2 YTHDF3 YWHAG YY1 ZBED1 ZBTB1 ZBTB11 ZBTB2 ZBTB33 ZBTB40 ZBTB5 ZBTB7A ZBTB7B ZBTB8A ZC3H11A ZC3H7B ZC3H8 ZEB1 ZEB2 ZFP91 ZFX ZHX1 ZHX2 ZKSCAN1 ZMIZ1 ZMYM3 ZNF143 ZNF184 ZNF207 ZNF217 ZNF24 ZNF263 ZNF274 ZNF280A ZNF282 ZNF316 ZNF318 ZNF384 ZNF407 ZNF444 ZNF507 ZNF512B ZNF574 ZNF579 ZNF592 ZNF622 ZNF639 ZNF687 ZNF8 ZNF800 ZNF830 ZRANB2 ZSCAN29 ZZZ3
Column: mmc7.xlsx-TableS6-Table_S6

Genes (20): CARS1 CRKL DDRGK1 DPH3 EFCAB13 FZR1 GMEB1 HLA-DQB1 HLA-DRB1 HLX HSPA5 IL32 LINGO1 NCOA1 PADI2 PNMA8B RABGEF1 SGIP1 UBXN6 ZKSCAN1
Column: mmc10.xlsx-TableS9-Unnamed_7

Genes (496): ABCF2 ACAP1 ACTN1 ADD1 ADGRE5 ADPGK ADSL ADSS1 AGER AHNAK AKAP13 AKAP8 AKAP9 ANKFY1 ANKHD1 ANKRD11 ANKRD55 ANP32E ANXA4 AP1B1 AP1S1 AP3D1 APOBR APRT ARHGAP12 ARHGAP31 ARHGAP35 ARHGEF17 ARID3A ARK2N ASH1L ATF7IP ATP11A B4GAT1 BAIAP2L1 BANP BCR BLVRA BRAF BRCA1 BRD2 BRD8 BRWD1 BTN2A1 BTNL9 BUD23 C12orf43 C1R C1orf115 C2CD3 C8orf58 C9orf78 CAB39 CACTIN CALCOCO2 CALCRL CASP10 CAV1 CCAR1 CCDC134 CCDC136 CCDC146 CCDC167 CCDC57 CCDC85B CCDC88A CCDC97 CCR4 CD151 CD248 CDC16 CDK10 CDK11A CELF1 CENATAC CEP170 CGN CHD2 CHD3 CHD8 CITED4 CLIP1 CLK3 CLPB CLTA CMIP CMTR1 CNIH1 CNNM2 COPG1 COQ10B COX4I1 CPT1A CRISPLD2 CRY1 CSF1 CSRNP2 CTBP1 CTDSP2 CTNNA1 CTR9 CTSB CTSF CUEDC2 CUL4A CXXC5 CYB561D2 CYGB CYTH1 DAP3 DAPK2 DBNL DDA1 DDX39A DLG4 DMTN DNAJB6 DNAJB9 DNAL4 DNMT1 DNMT3A DOT1L DPYD DYNLL1 EFNA1 EHMT1 EIF3L EIF4G1 EIF4G2 ELF3 ELL ELL2 ELMO1 EMSY ENDOV EP300 ERBIN ETS2 FAM161A FAM193A FAM204A FAM53B FAN1 FBXO11 FBXO38 FBXW11 FKBP11 FKBP8 FLT4 FOXP1 FUS FXR2 GALNT2 GATAD2A GCC2 GIGYF1 GIGYF2 GIMAP7 GMEB1 GNB1 GNE GNPDA1 GOLGA3 GOLGA5 GON4L GPATCH4 HDGF HERC1 HERPUD1 HEXIM1 HLA-A HLA-B HLA-C HLA-DQB1 HLA-DRB1 HLA-DRB5 HNF1B HNRNPA2B1 HNRNPF HNRNPUL2 HOOK2 HOXB3 HSP90AB1 HSPH1 ICMT IER2 IFNAR1 IFNAR2 IGF2 IGF2BP2 IK IKZF3 ISYNA1 ITGA11 ITGA5 ITPKB JMJD1C KANSL3 KAT5 KDM6B KHSRP KIAA0040 KIAA1671 KIF5A KIF5B KMT2D KRI1 L3MBTL3 LAMC2 LDLR LDLRAP1 LEO1 LIG1 LIMK2 LMAN2 LPCAT4 LPP LRP8 LTAP1 LTB4R LTBP4 LUC7L3 LY6E MACF1 MAD1L1 MAGI1 MAMSTR MANBA MAP1LC3B MAP2K1 MAP4 MARK3 MAST3 MBD3 MDK MED1 MEIS3 METTL14 MFHAS1 MFSD11 MFSD12 MFSD6 MGA MLLT1 MLLT11 MLST8 MMP24OS MOB3A MON1B MOV10 MRPL20 MRTFB MYH10 MYO1D MYO6 N4BP2L1 N4BP2L2 NADK NBR1 NCBP3 NCKAP5L NCOA2 NDUFB1 NEGR1 NFATC3 NFE2L1 NFIC NFIX NFYB NID2 NMT1 NOB1 NOL9 NOTCH4 NPIPA5 NPIPB12 NPL NR1H3 NSD2 NUDT3 NUMA1 ODF2 OPTN OSBP2 OSBPL5 OTUD7B P3H1 PA2G4 PAFAH1B1 PAK4 PANX1 PARP1 PCDHB10 PCDHB11 PCDHB14 PCGF6 PCNX1 PCYT2 PDCD6 PDIA6 PDPK1 PDXDC1 PER1 PEX14 PFDN1 PHACTR4 PHF5A PIEZO1 PIP4K2A PIP5K1A PKN2 PLAT PLCB3 PLCD3 PLEKHG2 PLEKHM2 PLVAP PNKP PPARG PPHLN1 PPIP5K1 PPM1G PPP1R9B PPP2R2D PPP2R5C PPP5C PPRC1 PRKAR1B PRKCB PRKCE PRKCZ PRPF40A PRR13 PRR15L PRSS23 PRX PRXL2A PSMD12 PSMD2 PSMD4 PSME3IP1 PSMG3 PSTPIP1 PTGIS PTPN23 PTPRN2 RAB10 RAB11FIP3 RAB4A RAB5B RALY RAPGEF1 RAPGEF5 RASGRF1 RASIP1 RBBP8 RBM4 RCN3 RCOR1 REEP5 RELA RERE RERG RFX5 RGS12 RHBDL2 RHOT2 RIC8B RIT1 RND1 RPRD2 RSF1 SAFB2 SAMD4B SART1 SBF2 SBNO2 SCAF1 SCARF2 SCMH1 SCNM1 SCUBE1 SDF4 SDHAF1 SELENOW SEMA3G SENP1 SEPHS2 SERPINH1 SETD1B SF3B6 SGSM2 SH3PXD2B SIPA1L1 SIPA1L3 SKI SLC11A1 SLC12A7 SLC38A10 SLC39A8 SLC4A1 SLX1B SMAP2 SMARCA4 SMIM11 SNAP47 SNU13 SNX1 SNX33 SNX5 SON SP140 SPIRE2 SPPL3 SPTBN1 SRA1 SRCAP SRF SRSF11 SRSF5 SSH2 SSU72 ST13 ST3GAL2 STAT6 STBD1 STK4 STMN3 STXBP1 SULT1A2 SUPT5H SUSD2 SV2A SYNC TANK TARDBP TAX1BP3 TCF7L1 TCHP TECPR2 TEDC1 TF THBS1 TICAM1 TK1 TLE2 TMEM125 TMEM259 TMEM63B TMEM9B TOM1L2 TOMM40 TPD52 TRAF3 TRAPPC1 TRIM33 TRIM8 TRIO TRNAU1AP TTC17 TTLL5 TUG1 TXNDC11 UBAP2L UBE2L6 UBR1 UBXN6 UPF3A USP36 USP4 USP48 VPS45 VWF WASF2 WASHC2A WDR81 WIPF2 WIZ WRNIP1 XPC YIPF5 YJU2B YY1AP1 ZBTB7A ZC3H15 ZCCHC14 ZCCHC2 ZFHX2 ZFP36L1 ZFYVE19 ZNF234 ZNF318 ZNF407 ZNF821 ZNFX1 ZSCAN32
Column: mmc12.xlsx-TableS11-Unnamed_7

Genes (93): ADAP1 ADCY1 AFAP1L1 AHNAK2 AKAP13 ANAPC1 ANKRD11 APOE ATAD2B ATCAY BUD31 C12orf43 CCDC124 CCDC85B CCPG1 CDK12 CFL1 CISD1 CISD2 CKAP5 CLK1 CLPTM1L COMMD1 CUL4A CXXC5 DBN1 DYNLL1 EDEM3 EIF3B EPRS1 FBRS FILIP1 FLII FMNL1 GOLGA2 HARS2 HLX HSPA4 HSPA5 IL6R IPO5 IPO7 KCNN3 KMT2B LDB1 MADD MAGI1 MAP3K3 MFSD12 MRPL21 MSANTD3 MYH9 MYPN NOP14 NOVA2 NUCB2 OBSCN OLA1 PDGFRA PDIA6 PDXDC1 PIGBOS1 PPP2R3A PRUNE1 PSMD4 PUF60 RBFOX3 RNF40 RNPS1 RPRD2 RPS28 SCAPER SETD1B SLBP SNRNP70 SPATA33 SPG7 SPTB SSU72 TCOF1 TEX2 THRA TMEM87A TRIM56 TYRO3 UBE2D1 UBTF UBXN6 UROD YEATS2 ZFP91 ZNF567 ZNF747
Column: mmc13.xlsx-TableS12-Unnamed_7

Paper: PMC11406187
